Gene lists read by software from the paper's tables and supplementary files (Rummagene). Names were converted to human gene symbols, whatever the organism studied; row order is not kept.

Genes (64): FAM53B SSU72 DOCK1 ATIC UBAP2 RASSF2 ZFR HIPK3 CSNK1G1 RTN1 TP53 NRIP1 ITGA7 NOX4 ZNF609 SLAMF6 COPZ2 SMURF2 ATM FOXM1 MMP2 MAN1A2 SH2B3 NUP214 NEK6 LDLR MET KIF4A PTK2 CCT4 NCOR2 RELB TIAM1 HMGA2 RPS28 ITCH WDR27 VANGL1 FN1 USP22 PI4KA EIF3I EIF6 RUNX1 PSD3 CARF KLHL20 FAT1 PUM1 HACE1 PTPRM HTT PRKCI GALNT10 DAG1 PRMT5 NDST1 TMEM222 FAM120B RAPGEF5 BACH2 UBR1 CEMIP UGGT2
Column: 41417_2024_736_MOESM1_ESM.xlsx-Table_S1-Unnamed_2

Genes (61): ABCA9 LATS1 ZEB2 MTDH ETV4 TCIM FN1 TRIM44 CDH2 PAX6 CLDN1 ARFGEF1 S1PR2 HEMGN LARP1 MTA1 FOXM1 FGFR1 ANXA2 RAC1 CXCR1 LASP1 FSTL1 LMO4 NUMB GPX4 FZD8 YWHAH HAS2 IGF2BP2 SLC7A11 E2F3 ZEB1 CTNNBIP1 CCDC6 IL6 HNRNPA1 HMGB1 MAPK1 DDHD2 TWIST1 CBL LIPH TGFA YAP1 PKM PLCD3 DNMT3A UBAP2 MDM2 STK4 SOX2 SOX4 AKT3 SDC4 PBX3 PDK1 ELF2 KIF2A PDK4 VEGFA
Column: 41417_2024_736_MOESM1_ESM.xlsx-Table_S1-Unnamed_5

Paper: PMC11016468
